Gene lists read by software from the paper's tables and supplementary files (Rummagene). Names were converted to human gene symbols, whatever the organism studied; row order is not kept.

Genes (2013): A2M AACS AAK1 AAR2 AARS1 AARS2 AASDHPPT ABCB6 ABCB7 ABCC3 ABCD3 ABCE1 ABCF2 ABCG2 ABHD10 ABHD14B ABHD16A ABI3 ACAA2 ACACA ACAD9 ACADM ACADVL ACAP1 ACAT1 ACAT2 ACIN1 ACLY ACO1 ACO2 ACOT12 ACOT7 ACOT9 ACP1 ACP2 ACSF3 ACSL1 ACSL3 ACSL4 ACSS1 ACSS2 ACTN1 ACTN4 ACTR2 ACTR3 ACYP1 ADAR ADGRE5 ADH5 ADK ADNP ADORA3 ADPRS ADRM1 ADSL ADSS2 AFAP1L2 AFP AGA AGFG1 AGK AGL AGPAT5 AGPS AHCTF1 AHCY AHCYL1 AHNAK AHSA1 AIFM1 AIFM3 AIMP2 AIP AK2 AK3 AK4 AKR1A1 AKR1B1 AKR7A2 ALB ALDH16A1 ALDH18A1 ALDH5A1 ALDH7A1 ALDH9A1 ALDOA ALDOC ALG1 ALG8 ALOX12B ALOX5AP ALOXE3 AMPD2 ANAPC1 ANAPC2 ANKFY1 ANKRD28 ANKRD44 ANP32B ANXA1 ANXA11 ANXA2 ANXA4 ANXA5 ANXA6 ANXA7 AP1B1 AP1G1 AP1G2 AP2A1 AP2A2 AP2B1 AP2M1 APAF1 APBB1IP APEH APEX1 API5 APLF APMAP APOB APOBEC3D APOBEC3F APOBEC3G AQR ARAP1 ARCN1 ARF6 ARFGEF1 ARFGEF2 ARG1 ARGLU1 ARHGAP1 ARHGAP30 ARHGDIA ARHGDIB ARHGEF1 ARHGEF2 ARHGEF6 ARID1A ARL1 ARL6IP4 ARL6IP5 ARL8B ARPC1B ARPC2 ARPC3 ARPC4 ARPC5 ARRB2 ARSA ARSB ASAH1 ASCC3 ASMTL ASNS ASPM ASS1 ATAD3B ATG4B ATIC ATM ATP1A1 ATP2A2 ATP2B4 ATP5F1A ATP5F1B ATP5F1C ATP5ME ATP5MF ATP5MK ATP5PB ATP5PO ATP6V0A2 ATP6V0D1 ATP6V1A ATP6V1B2 ATP6V1D ATR ATXN2L AZGP1 B2M B4GALT1 BAG4 BAG6 BAX BCAT2 BCL10 BCLAF1 BDH1 BIN2 BIRC6 BLMH BLVRA BOP1 BPNT1 BPNT2 BRAT1 BRIX1 BSG BTAF1 BTF3 BTN1A1 BUB3 BZW1 C1QBP C1orf35 C3 C5orf22 C8orf33 CAB39 CACYBP CAD CALML5 CALR CAND1 CANX CAP1 CAPG CAPN1 CAPN2 CAPNS2 CAPZA1 CAPZA2 CAPZB CARHSP1 CARM1 CARMIL2 CARS1 CARS2 CASP14 CASP3 CAT CBL CBR1 CBR3 CCAR1 CCAR2 CCDC183 CCDC197 CCL3 CCT2 CCT3 CCT4 CCT5 CCT6A CCT7 CCT8 CD109 CD2 CD38 CD44 CD5 CD8A CDC123 CDC16 CDC20 CDC23 CDC37 CDC42 CDC5L CDIPT CDK6 CDSN CEBPZ CELF1 CELF2 CENPE CEP162 CEPT1 CERS2 CERS6 CFL1 CGN CHIC1 CHMP4A CHORDC1 CHUK CIAO1 CIT CLCNKB CLEC3B CLIC1 CLPB CLPP CLTC CLUH CMPK1 CMPK2 CMTR1 CNDP2 CNIH4 CNN2 CNOT1 CNOT10 CNPY2 COG1 COL1A1 COL1A2 COPA COPB1 COPB2 COPG1 COPS3 COPS4 CORO1A CORO1C CORO7 COTL1 COX4I1 COX5B COX7A2 CPA4 CPNE1 CPNE3 CPOX CPS1 CPSF1 CPT1A CPT2 CRIP1 CRKL CRYBG1 CS CSDE1 CSE1L CSK CSNK2A2 CSRP1 CST6 CSTA CSTB CSTF1 CSTF2 CSTF3 CTBP1 CTDP1 CTH CTPS1 CTSA CTSB CTSC CTSD CTSS CTSW CUL1 CUL2 CUL3 CUL4A CXCR4 CXorf38 CYB5B CYB5R3 CYBC1 CYCS CYFIP1 CYFIP2 CYRIB D2HGDH DAD1 DARS1 DAZAP1 DBN1 DBNL DCAF1 DCD DCPH1 DCPS DCTN1 DCTN4 DCTPP1 DCXR DDB1 DDB2 DDHD1 DDOST DDX1 DDX17 DDX20 DDX21 DDX23 DDX27 DDX39A DDX39B DDX3X DDX42 DDX46 DDX5 DDX54 DDX6 DDX60 DDX60L DECR1 DEF6 DENND1C DENND4A DENND4B DENND4C DGKA DGKZ DHCR24 DHCR7 DHFR DHPS DHRS3 DHX15 DHX16 DHX29 DHX30 DHX33 DHX36 DHX38 DHX57 DHX8 DHX9 DIAPH1 DICER1 DIP2B DIS3 DIS3L DKC1 DLAT DLD DLST DMTN DMXL1 DNAH5 DNAJA1 DNAJA3 DNAJB11 DNAJC13 DNAJC7 DNM1L DNM2 DNMT1 DNPEP DOCK10 DOCK11 DOCK2 DOCK7 DOCK8 DOK2 DOP1B DPM3 DPP3 DPP4 DPP7 DPP9 DPYSL2 DRG2 DSC1 DSC3 DSCAML1 DSG1 DSP DST DTX3L DUT DYNC1H1 DYNC1LI1 EBP ECH1 ECI1 ECM1 ECPAS EDC4 EEF1A1 EEF1B2 EEF1D EEF1G EEF2 EFHD2 EFL1 EFTUD2 EHD1 EIF2A EIF2B3 EIF2B4 EIF2S1 EIF2S3 EIF3A EIF3B EIF3C EIF3D EIF3E EIF3F EIF3G EIF3H EIF3I EIF3K EIF3L EIF3M EIF4A1 EIF4A2 EIF4A3 EIF4B EIF4E EIF4G1 EIF4G2 EIF4H EIF5A EIF5B EIF6 ELAC2 ELAVL1 ELMO1 ELOB ELOC ELP1 ELP2 ELP3 EMC1 ENO1 ENO2 EP300 EP400 EPG5 EPRS1 EPS15 ERAL1 ERAP1 ERH ERO1A ERP29 ERP44 ESD ESPL1 ESYT1 ETF1 ETFA ETFB ETHE1 EVL EVPL EWSR1 EXOSC10 EZR FABP3 FABP5 FAH FAHD2A FAM120A FAM162A FAM3C FAM91A1 FANCD2 FANCI FARSB FASN FASTKD1 FASTKD4 FASTKD5 FAU FBL FBXO22 FCHO1 FDFT1 FDPS FECH FEN1 FERMT3 FGD6 FH FIP1L1 FKBP4 FLG FLG2 FLII FLNA FLNB FLNC FLOT1 FNBP1 FNTB FOCAD FRYL FSCN1 FTO FUBP1 FUBP3 FUS FXN G3BP1 G6PD GAA GAK GALK1 GALK2 GALM GALNS GANAB GAPDH GAPVD1 GAR1 GARS1 GART GBA1 GBE1 GBF1 GBP1 GBP2 GCA GCHFR GCN1 GDI1 GDI2 GDPD3 GEMIN4 GEMIN5 GFM1 GFPT1 GFUS GGA1 GGCT GGH GIGYF2 GIMAP4 GIMAP5 GLB1 GLMN GLO1 GLOD4 GLRX3 GLS GLUD1 GLUL GMFB GMFG GMPPA GMPPB GMPS GNAI2 GNAI3 GNB2 GNE GNL3 GNS GORASP2 GOT1 GOT2 GPD2 GPHN GPI GPNMB GPR171 GPS1 GRB2 GRHPR GRK2 GSDMA GSDMC GSK3A GSN GSPT1 GSR GSS GSTK1 GSTO1 GSTP1 GTF2I GTF3C1 GTPBP1 GTPBP4 GUCY2C GUK1 GYG1 GYS1 GZMB H1-10 H1-5 H3-7 H4C1 H6PD HACD3 HACL1 HADH HADHA HADHB HAGH HAL HARS1 HAS1 HAT1 HAUS5 HBA1 HBB HCCS HCFC1 HCLS1 HDAC1 HDAC2 HDAC7 HDHD2 HDLBP HEATR1 HEATR5B HEBP2 HECTD1 HECTD4 HELZ HELZ2 HERC1 HERC2 HERC4 HERC5 HEXA HEXB HIBADH HIKESHI HINT2 HK1 HK2 HLA-A HLA-B HLA-C HMGCL HMGCS1 HNRNPA0 HNRNPA1 HNRNPA2B1 HNRNPA3 HNRNPAB HNRNPC HNRNPD HNRNPDL HNRNPF HNRNPH1 HNRNPK HNRNPL HNRNPLL HNRNPM HNRNPR HNRNPU HNRNPUL1 HNRNPUL2 HP1BP3 HPDL HPGD HPRT1 HRNR HSD17B10 HSD17B4 HSDL1 HSP90AA1 HSP90AB1 HSP90B1 HSPA13 HSPA2 HSPA4 HSPA5 HSPA8 HSPA9 HSPB1 HSPBP1 HSPD1 HSPE1 HSPH1 HTT HUWE1 HYOU1 IAH1 IARS1 IARS2 IBTK ICAM1 ICAM3 IDE IDH1 IDH2 IDH3A IDH3B IDI1 IFI30 IFI44 IFI44L IFIT1 IFIT3 IKBKB IL16 ILF2 ILF3 IMMT IMPA1 IMPA2 IMPDH2 INPP4A INPP5D INTS1 INTS2 INTS4 INTS5 INTS7 INTS8 INTS9 IPO11 IPO4 IPO5 IPO7 IPO8 IPO9 IQGAP1 IQGAP2 IREB2 ISG15 ISOC2 ITGAL ITGB2 ITGB5 ITGB7 ITIH2 ITIH4 ITK ITPA ITPR1 ITPR2 ITPR3 ITSN2 IVD IVL JAK1 JAK3 JCHAIN JPT1 JUP KARS1 KATNAL2 KCNAB2 KDM2A KDM4A KDM5C KEAP1 KHDRBS1 KHSRP KIAA1671 KIF15 KIF2A KIF5B KLC1 KNTC1 KPLCE KPNA2 KPNB1 KPRP KRT1 KRT10 KRT13 KRT14 KRT15 KRT16 KRT17 KRT2 KRT23 KRT25 KRT27 KRT4 KRT5 KRT6A KRT6B KRT71 KRT76 KRT77 KRT78 KRT79 KRT80 KRT84 KRT9 KRTCAP2 KYAT1 KYAT3 LACTB LACTB2 LAMP1 LAMP2 LANCL1 LAP3 LARP1 LARP4B LARS1 LARS2 LASP1 LBR LCK LCLAT1 LCMT1 LCP1 LDHA LDHAL6B LDHB LGALS1 LGALS3 LGALS7 LGALS9 LGALSL LIG1 LMAN1 LMAN2 LNPEP LONP1 LORICRIN LPCAT1 LPCAT3 LPL LPO LPXN LRBA LRPPRC LRRC40 LRRC47 LRRC59 LSG1 LSM2 LSM3 LSM4 LSM6 LSP1 LSS LTA4H LTF LTN1 LUC7L2 LUC7L3 LXN LYPLA1 LYPLA2 LYST LYZ MACF1 MACROH2A1 MAD2L1 MAN2A1 MAN2B1 MAN2C1 MAP2K1 MAP2K3 MAP3K4 MAP4 MAPK1 MARF1 MARS1 MAT2A MAT2B MATR3 MAVS MBOAT7 MCCC1 MCCC2 MCM2 MCM3 MCM3AP MCM4 MCM5 MCM6 MCM7 MCMBP MDH1 MDH2 MDN1 MDP1 ME2 MED12 MED23 MED24 MEMO1 MEPCE METAP2 MFAP1 MFGE8 MGST3 MICAL1 MICAL2 MIEN1 MIF MINDY1 MINPP1 MKI67 MMS19 MMS22L MMUT MOGS MON2 MOV10 MRE11 MRI1 MRPL12 MRPL37 MRPS27 MSH2 MSH6 MSN MT-ATP6 MT-CO2 MT-CO3 MTA2 MTCH1 MTCH2 MTDH MTHFD1 MTHFD1L MTHFD2 MTMR6 MTOR MTR MTREX MTSS1 MVD MVP MX1 MYADM MYBBP1A MYCBP2 MYDGF MYG1 MYH10 MYH9 MYL6 MYO19 MYO1B MYO1C MYO1E MYO1F MYO1G MYO5A MYO9B MYOF NAA10 NAA15 NAA25 NAA50 NACA NADSYN1 NAE1 NAGK NAGLU NAMPT NANS NAP1L1 NAP1L4 NAPA NAPRT NARS1 NASP NAT10 NAXE NBAS NBEAL2 NCAPD2 NCAPD3 NCAPG2 NCBP1 NCCRP1 NCKAP1L NCSTN NDC1 NDE1 NDRG3 NDUFAB1 NDUFS1 NDUFS2 NDUFS7 NDUFV1 NEDD8 NEK9 NEMP1 NENF NEU1 NEU2 NF1 NFKB1 NFKB2 NHERF1 NHP2 NIBAN1 NIF3L1 NIPSNAP1 NIT2 NKRF NLN NLRC5 NLRX1 NMD3 NME1 NME2 NMT1 NNT NOC3L NOL6 NOL9 NOLC1 NONO NOP2 NOP56 NOP58 NPEPPS NPM1 NRDC NSF NSFL1C NSUN2 NSUN5 NT5C2 NT5DC2 NT5DC3 NUCB1 NUCKS1 NUCLEOLIN NUDC NUDCD1 NUDCD2 NUDT21 NUDT5 NUFIP2 NUMA1 NUP107 NUP133 NUP153 NUP155 NUP160 NUP188 NUP205 NUP210 NUP214 NUP35 NUP43 NUP50 NUP85 NUP88 NUP93 NUP98 NUTF2 OAS2 OAS3 OASL OAT OGA OGDH OGT OLA1 OPA1 OPLAH OSBP OSBPL3 OSGEP OTUB1 OXCT1 OXSM OXSR1 P4HB PA2G4 PAAF1 PABPC1 PABPC4 PAFAH1B1 PAFAH1B2 PAFAH1B3 PAICS PAK2 PANK4 PAPOLA PAPSS1 PARK7 PARN PARP12 PARP14 PARP4 PARP9 PAXIP1 PBXIP1 PCBP1 PCBP2 PCCA PCCB PCK2 PCMT1 PCNA PCNP PDCD10 PDCD11 PDCD5 PDCD6 PDCD6IP PDE12 PDE3B PDHA1 PDHB PDIA3 PDIA4 PDIA6 PDPR PDS5A PDS5B PDXK PEBP1 PELP1 PEPD PERP PES1 PEX11B PFAS PFDN1 PFDN2 PFDN6 PFKL PFKP PFN1 PGAM1 PGAM5 PGD PGGHG PGK1 PGK2 PGLS PGM1 PGM2 PGM2L1 PGP PHB1 PHB2 PHF6 PHGDH PHKA2 PHKB PHPT1 PI4KA PICALM PIGU PIK3CD PIK3CG PIK3R4 PINK1 PIP PITHD1 PITPNA PITPNB PITRM1 PKM PKN1 PKP1 PLAA PLBD2 PLCG1 PLCG2 PLD3 PLEC PLG PLIN2 PLIN3 PLRG1 PML PMPCA PMPCB PMVK PNISR PNP PNPLA6 PNPT1 POF1B POGLUT3 POLA1 POLA2 POLD1 POLE POLR1A POLR1B POLR2A POLR2B POLR2F POLR2G POLR3A POLR3B POLR3F POLRMT POP1 POR PPA1 PPA2 PPAN PPAT PPCS PPIA PPIB PPID PPIG PPIH PPM1G PPME1 PPP1CA PPP1R12A PPP1R18 PPP1R7 PPP2R1A PPP2R2A PPP2R5D PPP3CA PPP3CB PPP3CC PPP4C PPP4R3A PPP5C PPP6C PPP6R1 PPP6R3 PPT1 PQBP1 PRCC PRCP PRDX1 PRDX2 PRDX3 PRDX4 PRDX5 PRDX6 PREB PREP PREX1 PRF1 PRH1 PRKAA1 PRKAR1A PRKAR2A PRKCD PRKCH PRKCSH PRKDC PRMT1 PRMT5 PRPF19 PRPF3 PRPF40A PRPF6 PRPF8 PRPS2 PRRC2C PSAT1 PSD4 PSMA1 PSMA2 PSMA3 PSMA4 PSMA5 PSMA6 PSMA7 PSMA8 PSMB1 PSMB10 PSMB2 PSMB3 PSMB4 PSMB5 PSMB6 PSMB7 PSMB8 PSMB9 PSMC1 PSMC2 PSMC3 PSMC5 PSMC6 PSMD1 PSMD11 PSMD12 PSMD13 PSMD14 PSMD2 PSMD3 PSMD4 PSMD5 PSMD6 PSMD7 PSME1 PSME2 PSME4 PSMF1 PSMG1 PSMG2 PSPH PTBP1 PTDSS1 PTER PTHLH PTPN1 PTPN11 PTPN23 PTPN6 PTPN7 PTPRC PTPRCAP PTPRK PUF60 PUM1 PUM3 PURB PUS7 PYGB QARS1 QRICH1 QSOX1 QTRT1 QTRT2 RAB10 RAB14 RAB1A RAB3GAP1 RAB3GAP2 RAB5A RAB7A RAB8A RAB8B RABGGTA RABL6 RACK1 RAD23A RAD23B RAD50 RAF1 RALGAPB RAN RANBP1 RANBP2 RANBP3 RANBP9 RANGAP1 RAP1A RAP1GDS1 RAP2C RARS1 RASAL3 RBBP7 RBKS RBM14 RBM39 RBM4 RBM8A RBP4 RBSN RCC1L RCC2 RCSD1 RDH10 RDH11 RECQL REEP5 REL REPS1 RER1 REXO2 RFC3 RFT1 RFTN1 RHOA RHOG RHOT1 RHOT2 RIF1 RIGI RIOX1 RNASEH2B RNF213 RNF214 RNF31 RNH1 RNPEP RNPS1 RO60 ROCK1 ROCK2 RPA1 RPA2 RPAP1 RPIA RPL10 RPL10A RPL11 RPL12 RPL13 RPL13A RPL14 RPL15 RPL17 RPL18 RPL18A RPL19 RPL21 RPL22 RPL23 RPL23A RPL24 RPL26 RPL27 RPL27A RPL28 RPL29 RPL3 RPL30 RPL31 RPL34 RPL35 RPL35A RPL36 RPL36A RPL36AL RPL37A RPL38 RPL4 RPL5 RPL6 RPL7 RPL7A RPL8 RPL9 RPLP0 RPLP2 RPN1 RPN2 RPS10 RPS11 RPS12 RPS13 RPS14 RPS15A RPS16 RPS17 RPS18 RPS19 RPS2 RPS20 RPS21 RPS23 RPS24 RPS25 RPS27L RPS28 RPS29 RPS3 RPS3A RPS4X RPS5 RPS6 RPS6KA1 RPS6KA3 RPS7 RPS8 RPS9 RPSA RPTOR RRBP1 RRM1 RRM2 RRP12 RSL1D1 RSL24D1 RSRC2 RTCB RTN4 RTTN RUVBL1 RUVBL2 S100A11 S100A14 S100A16 S100A2 S100A4 S100A7 S100A8 S100A9 S100P SACM1L SACS SAFB SAMD9 SAMD9L SAMHD1 SAMM50 SAR1A SARNP SARS1 SARS2 SART3 SBF1 SBNO1 SBSN SCAF4 SCAMP3 SCAND1 SCCPDH SCFD1 SCP2 SCPEP1 SCRN2 SCYL2 SDCBP SDHA SDHB SDR9C7 SEC11A SEC16A SEC22B SEC23A SEC23B SEC23IP SEC24A SEC24B SEC24C SEC24D SEC31A SEC61A1 SEC61B SEH1L SEMG1 SENP3 SEPHS1 SEPTIN1 SEPTIN7 SEPTIN9 SERBP1 SERPINB1 SERPINB12 SERPINB3 SERPINB6 SERPINB9 SETX SF1 SF3A3 SF3B1 SF3B2 SF3B3 SF3B5 SFPQ SFXN1 SGPL1 SGTA SH2D2A SH3BGRL SH3BGRL3 SH3KBP1 SHCBP1 SHMT2 SIN3A SIPA1 SIRPG SKIC2 SKIC3 SLC16A3 SLC1A5 SLC25A1 SLC25A10 SLC25A11 SLC25A12 SLC25A13 SLC25A19 SLC25A24 SLC25A3 SLC25A5 SLC25A6 SLC27A2 SLC2A3 SLC35B2 SLC3A2 SLC43A3 SLC4A1AP SLC75A1 SLC7A5 SLFN11 SLFN5 SMAP2 SMARCA5 SMC1A SMC2 SMC3 SMC4 SMCHD1 SMG1 SMG8 SMPD4 SMU1 SND1 SNRNP200 SNRNP27 SNRNP40 SNRNP70 SNRPA1 SNRPB2 SNRPC SNRPD1 SNRPD2 SNRPD3 SNRPF SNX9 SOAT1 SOD1 SOD2 SORL1 SOS1 SPCS2 SPG11 SPRR3 SPTAN1 SPTBN1 SPTLC1 SQOR SQSTM1 SRA1 SRI SRM SRP54 SRP68 SRP72 SRP9 SRRM1 SRRM2 SRRT SRSF1 SRSF10 SRSF11 SRSF2 SRSF3 SRSF4 SRSF5 SRSF6 SRSF7 SSB SSR1 SSR4 ST13 STAT1 STAT2 STAT3 STAT4 STAT5A STAU1 STING1 STIP1 STK26 STK4 STOM STOML2 STRAP STT3A STT3B STXBP3 SUB1 SUCLG1 SUCLG2 SUGT1 SUMF2 SUPT16H SUPT5H SUPT6H SURF4 SYAP1 SYMPK SYNCRIP SYNE1 SYNE2 SYNGR2 TACC3 TAF2 TAGLN2 TALDO1 TAP1 TAP2 TAPBP TARBP1 TARS1 TARS2 TASOR2 TBC1D10B TBC1D13 TBC1D24 TBC1D4 TBCB TBCD TBK1 TBL2 TBL3 TCAF2 TCOF1 TCP1 TECR TEP1 TES TEX10 TFG TFIP11 TFRC TGFB1 TGM1 TGM3 TGM5 THADA THOC2 THOC6 THOP1 THRAP3 THTPA THUMPD1 TIAL1 TIGAR TKT TLN1 TM9SF2 TM9SF3 TM9SF4 TMED10 TMED9 TMEM167A TMEM205 TMEM209 TMEM214 TMEM33 TMEM43 TMOD3 TMPO TMX1 TNFAIP3 TNFSF4 TNPO1 TNPO2 TNPO3 TOLLIP TOMM40 TOMM70 TOP2A TOP2B TOR1AIP1 TP53I3 TPD52 TPD52L2 TPI1 TPM1 TPM3 TPM4 TPP1 TPP2 TPR TPT1 TRA2B TRAF1 TRAF3IP3 TRAM1 TRAP1 TRAPPC11 TRAPPC8 TRAPPC9 TRIM21 TRIM25 TRIM28 TRIM29 TRIP11 TRIP12 TRMT1 TRMT1L TRRAP TRUB1 TSC2 TSLIG3A TSN TSNAX TSPO TSTD1 TTC1 TTC21B TTC27 TTC38 TTI1 TTLL12 TUBA4A TUBB TUBGCP2 TUBGCP3 TUBGCP4 TUBGCP6 TUFM TWF2 TXN TXNDC17 TXNDC5 TXNL1 TXNRD1 TXNRD2 TYK2 TYMP U2AF1 U2AF2 U2SURP UAP1L1 UBA1 UBA2 UBA3 UBA5 UBA6 UBASH3A UBE2I UBE2K UBE2L6 UBE2O UBE2Z UBE3A UBE4A UBE4B UBFD1 UBQLN2 UBQLN4 UBR1 UBR2 UBR3 UBR4 UBR5 UGDH UGGT1 UMPS UNC119B UNC13D UNC45A UPF1 UPF2 UQCR10 UQCRC1 UQCRC2 UQCRFS1 URB1 URB2 UROD USO1 USP10 USP14 USP24 USP34 USP36 USP4 USP47 USP5 USP7 USP8 USP9X UTP20 UTRN VARS1 VASP VAV1 VBP1 VCL VCP VCPIP1 VDAC1 VDAC2 VDAC3 VIM VPS11 VPS13C VPS13D VPS16 VPS18 VPS35 VPS35L VTA1 VWA8 WARS1 WAS WASF2 WASHC4 WASHC5 WBP2 WDR1 WDR11 WDR12 WDR18 WDR26 WDR36 WDR6 WDR77 WDR81 WDR82 WIPF1 XAB2 XDH XPNPEP1 XPO1 XPO4 XPO5 XPO6 XPO7 XPOT XRCC5 XRCC6 XRN1 XRN2 YARS1 YBX1 YIPF5 YME1L1 YOD1 YTHDF2 YWHAB YWHAE YWHAG YWHAH YWHAQ YWHAZ ZAP70 ZC3H7A ZC3HAV1 ZCCHC8 ZFP36L2 ZFR ZFYVE26 ZMPSTE24 ZNF207 ZNF337 ZPR1 ZRANB2 ZW10 ZYX ZZEF1
Column: can-25-1246_extended_data_tables_1-5_suppst1-5.xlsx-Table_5-Unnamed_1

Paper: PMC13266348
